Source: Rummagene, which extracts columns of genes from supplementary tables. Genes are given as human symbols even where the study used another organism, and not in the table's order.

Genes (35): AGER, AGRP, ANGPT1, ANGPT2, ANXA1, AREG, BDNF, BMP7, BST2, C1QA, CALCA, CCL1, CCL11, CCL14, CCL15, CCL16, CCL17, CCL19, CCL2, CCL20, CCL21, CCL22, CCL23, CCL24, CCL25, CCL26, CCL27, CCL28, CCL3, CCL4, CCL5, CCL7, CD200, CD200R1, CD27
Column: jciinsight-11-198911-s219.pdf-0-Name_of_analytes

Genes (41): CD276, CD3E, CD4, CD40, CD40LG, CD46, CD70, CD80, CD83, CD93, CEACAM5, CHI3L1, CLEC4A, CNTF, CRP, CSF1, CSF1R, CSF2, CSF2RB, CSF3, CSF3R, CST7, CTF1, CTLA4, CTSS, CX3CL1, CXADR, CXCL1, CXCL10, CXCL11, CXCL12, CXCL13, CXCL14, CXCL16, CXCL2, CXCL3, CXCL5, CXCL6, CXCL8, CXCL9, EGF
Column: jciinsight-11-198911-s219.pdf-1-PDL1

Genes (37): FASLG, FGF19, FGF2, FGF21, FGF23, FLT1, FLT3LG, FLT4, FTH1, FURIN, GDF15, GDF2, GFAP, GRN, GZMA, GZMB, HAVCR1, HGF, ICAM1, ICOSLG, IFNA2, IFNB1, IFNG, IFNL1, IFNW1, IKBKG, IL10, IL10RB, IL11, IL12B, IL12RB1, IL13, IL13RA2, IL15, IL15RA, IL16, IL17A
Column: jciinsight-11-198911-s219.pdf-2-EPO

Genes (40): IL17B, IL17C, IL17F, IL17RA, IL17RB, IL18, IL18BP, IL18R1, IL19, IL1B, IL1R1, IL1R2, IL1RN, IL2, IL20, IL22, IL24, IL27, IL2RA, IL2RB, IL32, IL33, IL33R, IL34, IL36A, IL36B, IL36G, IL3RA, IL4, IL4R, IL5, IL5RA, IL6, IL6R, IL6ST, IL7, IL7R, IL9, IRAK4, KDR
Column: jciinsight-11-198911-s219.pdf-3-IL17A_IL17F

Genes (39): KLRK1, KNG1, LAG3, LAMP3, LCN2, LGALS9, LIF, LILRB2, LTA, MERTK, MICA, MICB, MIF, MMP1, MMP12, MMP3, MMP8, MMP9, MPO, MUC16, NAMPT, NCR1, NGF, OSM, OSMR, PDCD1, PDCD1LG2, PDGFA, PDGFB, PTX3, S100A12, S100A9, SCG2, SDC1, SELE, SELP, SIRPA, SLAMF1, SPP1
Column: jciinsight-11-198911-s219.pdf-4-KITLG

Genes (41): TEK, TGFB1, THBS2, THPO, TIMP1, TIMP2, TLR3, TNF, TNFRSF11A, TNFRSF11B, TNFRSF13B, TNFRSF13C, TNFRSF14, TNFRSF17, TNFRSF18, TNFRSF1A, TNFRSF1B, TNFRSF21, TNFRSF4, TNFRSF8, TNFRSF9, TNFSF10, TNFSF11, TNFSF12, TNFSF13, TNFSF14, TNFSF15, TNFSF18, TNFSF4, TNFSF8, TNFSF9, TREM1, TREM2, VCAM1, VEGFA, VEGFC, VEGFD, VSNL1, VSTM1, WNT16, WNT7A
Column: jciinsight-11-198911-s219.pdf-5-TAFA5

Genes (59): AGER, ANGPT1, BDNF, BMP7, BST2, CCL2, CCL7, CD274, CD3E, CRP, CSF1, CSF3, CST7, CXCL1, CXCL6, CXCL8, CXCL9, EPO, FLT1, FURIN, GRN, HAVCR1, ICOSLG, IL12B, IL15, IL16, IL17B, IL18, IL18BP, IL1RN, IL33, IL33R, IL6, LIF, MMP1, MMP3, MMP8, MMP9, NAMPT, OSM, OSMR, PDGFA, PDGFB, PTX3, S100A12, TAFA5, TGFB1, THBS2, THPO, TIMP1, TNFRSF11B, TNFRSF9, TNFSF10, TNFSF11, TNFSF12, TNFSF14, TNFSF4, VCAM1, VEGFD
Column: jciinsight-11-198911-s219.pdf-6-Unnamed_0

Genes (56): ANGPT2, AREG, C1QA, CALCA, CCL11, CCL17, CCL20, CCL21, CCL22, CCL23, CCL25, CCL26, CCL28, CD83, CEACAM5, CHI3L1, CLEC4A, CSF2, CSF3R, CTF1, CX3CL1, CXADR, CXCL13, CXCL2, GDF15, GZMB, HGF, HLA-DRA, ICAM1, IFNB1, IL10, IL17C, IL18R1, IL1B, IL1R2, IL20, IL6ST, IRAK4, LAG3, LCN2, LGALS9, LILRB2, LTA, MIF, MPO, SCG2, TEK, TNFRSF18, TNFRSF1A, TNFRSF1B, TNFRSF4, TNFSF13, TNFSF18, TREM1, TREM2, VEGFC
Column: jciinsight-11-198911-s219.pdf-7-KITLG

Genes (44): CCL15, CCL16, CCL27, CCL5, CD4, CD40LG, CXCL11, CXCL16, FGF19, FGF2, FGF21, FGF23, FLT3LG, FLT4, IFNL1, IFNW1, IL13RA2, IL15RA, IL17RA, IL17RB, IL19, IL22, IL2RA, IL2RB, IL34, IL36G, IL4, IL4R, IL5RA, IL7, IL9, KLRK1, KNG1, MERTK, NGF, PDCD1, SELP, SLAMF1, TIMP2, TNFRSF13B, TNFRSF17, VSNL1, VSTM1, WNT16
Column: jciinsight-11-198911-s219.pdf-8-SIRPA

Genes (10): ANGPT1, BDNF, CTF1, FGF2, FGF21, HGF, IL17B, IL34, PDGFB, TNFSF11
Column: jciinsight-11-198911-s221.xlsx-Fig2A2-uniprot

Genes (10): BDNF, CRP, FLT1, IL6, OSM, S100A12, TAFA5, TNFSF10, TNFSF11, TNFSF12
Column: jciinsight-11-198911-s221.xlsx-Fig2B2-uniprot

Genes (5): CD3E, CRP, IL6, MIF, S100A12
Column: jciinsight-11-198911-s221.xlsx-Fig3A-uniprot; jciinsight-11-198911-s221.xlsx-Fig3B-uniprot

Genes (5): CXCL12, FGF2, IL33, TAFA5, TNFSF11
Column: jciinsight-11-198911-s221.xlsx-Fig3C-uniprot; jciinsight-11-198911-s221.xlsx-Fig3D-uniprot

Genes (25): ANGPT1, ANGPT2, BDNF, CCL2, CD3E, CRP, CTF1, CXCL12, CXCL8, FGF2, FGF21, FLT1, HGF, IL17B, IL33, IL34, IL6, MIF, PDGFB, S100A12, TAFA5, TNF, TNFSF10, TNFSF11, TNFSF12
Column: jciinsight-11-198911-s221.xlsx-Fig4-uniprot

Paper: PMC13502190
